Paper: PMC6274245
Source: Rummagene, which extracts columns of genes from supplementary tables. Genes are given as human symbols even where the study used another organism, and not in the table's order.

Column: molecules-21-01608.nxml--Class
Caption: Class III enzymes (sirtuins 1–7) are localized in the nucleus, cytoplasm, and mitochondria [5]. **Table 1**  Histone deacetylase (HDAC) enzymes: classification, size, co-factor, cellular localization, physiological function, and expressionIHDAC2HDAC3HDAC8IIaHDAC5HDAC7HDAC9IIbHDAC10IIISIRT2SIRT3SIRT4SIRT5SIRT6SIRT7IV
Genes (14): HDAC10, HDAC2, HDAC3, HDAC5, HDAC7, HDAC8, HDAC9, SIRT2, SIRT3, SIRT4, SIRT5, SIRT6, SIRT7, ST6GALNAC4
